Paper: PMC10850063
Source: Rummagene, which extracts columns of genes from supplementary tables. Genes are given as human symbols even where the study used another organism, and not in the table's order.

Column: 42003_2024_5808_MOESM4_ESM.xlsx-Sheet9-The_source_data_of_Figure_5i
Genes (28): BPI S100A12 MME RSAD2 CYBB SIGLEC1 CXCL8 CXCR4 MX1 IFIT2 IFIT1 ISG15 CCL3L1 RETN PROK2 LYZ CCL4L2 CST7 PADI4 IFI6 IFIT3 CAMP IL1B MMP9 GBP5 SIGLEC10 CD177 ACSL1

Column: 42003_2024_5808_MOESM4_ESM.xlsx-Sheet10-The_source_data_of_Figure1c
Genes (10): CD3D CD79A VCAN C1QC CD1C VWF TPSAB1 MYLK FCGR3B COL1A1

Column: 42003_2024_5808_MOESM4_ESM.xlsx-Sheet11-The_source_data_of_Supplementary_Figure_1
Genes (32): COL1A2 CD163 CD3D MS4A1 TPSAB1 COL1A1 DCN FCN1 CD1C CD68 TPSB2 CLDN5 ACTA2 FCGR3B CD79A VCAN VWF CD14 CSF3R CD79B CDH5 MRC1 MYLK NCOR2 FCER1A CPA3 CD2 LYZ CXCR2 TAGLN CCR7 C1QC

Column: 42003_2024_5808_MOESM5_ESM.xlsx-Sheet6-The_source_data_of_Figure_7b
Genes (10): KLRG1 ARID3A MYBL2 HAND2 E2F3 TF FOXL1 GATA3 MEIS1 SOX7

Column: 42003_2024_5808_MOESM5_ESM.xlsx-Sheet7-The_source_data_of_Figure_7d
Genes (11): TF OLIG1 NFE2L3 AR SRRM3 EMX2 ISL1 GATA1 CEBPE POU2F2 SMAD1
